Paper: PMC3901342 (part 3 of 3)
Source: Rummagene, which extracts columns of genes from supplementary tables. Genes are given as human symbols even where the study used another organism, and not in the table's order.

Column: 1471-2164-15-47-S6.xls-miR-204-Target_gene
Genes (213): KBTBD6, PRDM16, SMARCAD1, SOX2, ANKRD52, MAP4K3, ARID4B, PIP4K2B, XKR6, PPFIA1, CCNYL1, COL4A3, PPP6R3, ETS1, CDKN1B, RAB18, UBE2D1, CREB5, FXR2, FRMD4B, CACHD1, MCFD2, HLF, FRMD4A, ZEB2, SNAP25, SH3GL1, TENT4B, CDR2, SEMA3F, RBFOX2, GJC1, PPP1R18, IER5, CRKL, XKR8, ZNF711, MEX3B, TAF12, EDEM3, CCDC82, FUBP3, GEM, ORMDL3, RGL1, HNRNPU, IDS, YWHAB, HSPA9, MIB1, GLI3, FARP1, HBS1L, LHFPL6, JCAD, SCHIP1, MIEF1, SESN1, RBSN, RNF2, FAT3, SNX30, IP6K1, MEST, AMBRA1, TRAPPC8, RAB8B, HAPSTR1, NOTCH1, UGCG, FIGNL2, MARCKS, TMEM170B, NPTX1, JADE3, FIGN, YPEL2, TSC22D2, SEMA6D, ANGEL2, WDR82, AGFG1, ZFAND6, SOX1, FBXW7, PRKAB2, TFEC, PPP4R2, ZNF280C, PIKFYVE, INTS6L, KATNAL1, LRP1, MYCN, PSPH, RFX7, EGR3, RAPGEF2, NR5A2, ZDHHC17, GTF2E1, ERBB4, BCLAF3, PTEN, PTCH1, NFYA, PPP2CA, OCLN, NECTIN4, AFF4, OSR1, PCMTD1, LAMC1, PALM2AKAP2, ZDHHC18, ELAVL2, PUM2, LEMD3, SCN3B, SYNJ1, ULK2, CDK12, DCAF7, GIT2, MKLN1, EIF2S1, BASP1, RNMT, FAM107B, PHF21B, FBXO33, AAK1, CBL, PLPP6, ZFAND5, DDX3Y, ADAMTS3, SPTSSA, GPR107, JKAMP, PHC3, FOXF1, ESRRG, PTPN12, HCCS, PFDN4, PPP1CB, PMAIP1, NECTIN1, CSNK1G3, ABCA1, ARHGAP19, TIMP2, SLC6A1, FRS2, FOXF2, NDN, GFI1, NTF3, DENND5A, CNKSR3, ERI1, CTNND2, PLS3, SORT1, TAFA5, ADCY9, TRIM33, PCDH19, USF3, ZFPM2, PDS5B, NCOA3, RAB11FIP2, HNRNPD, SNX16, SIRAL1, MMS22L, STX1A, AMFR, HSPA13, MAP3K5, TRMT9B, PRKACB, ICA1L, ARIH2, PLCL1, CASR, PHLDB1, ASF1A, MTFR1, ONECUT2, DLGAP2, NOVA1, ABAT, LRP1B, NIN, UBE2B, RELN, MED13, KLF9, SRF, ZNF217, NCS1, RTF1, THAP1, FAM8A1, ZEB1, SLC5A3, TFAP2A, VEGFA, DNAJB5, WAPL

Column: 1471-2164-15-47-S6.xls-miR-183-Target_gene
Genes (287): ARHGEF18, PLXNA4, VSX2, KLHL3, GNAQ, PPP2CA, CAMK2D, PLCB4, PPP2CB, CHD2, MAL2, EI24, SLC1A2, RPS6KA3, PIGX, IDH2, DCX, SMAD4, XPOT, ARPP19, KCTD15, SPATS2, RHOBTB1, FCHO2, EEF2, ZFPM2, PPP2R5C, CDK5R1, CLIC4, PIP4K2B, KANK1, PRKCI, MAPK4, CSNK1G1, TCF12, CELSR3, SREK1IP1, ZDHHC6, PCLAF, JADE2, MXD4, CYYR1, STXBP4, CELF2, SERBP1, CERS6, SACS, SOCS6, FNDC3B, DPP8, EXOC8, RHPN2, ADGRL1, SIDT2, TMEM184C, NUFIP2, GSE1, ACVR2B, GALNT17, PLPPR2, NEFL, UBFD1, CSMD1, TNRC6B, TAB3, NR4A2, AUTS2, SLITRK3, PLCXD3, ATP2C1, OSBPL8, USF3, GARRE1, MBNL1, ENAH, ERBIN, SLC25A36, KCNJ14, PKNOX2, DAGLA, RIMBP2, TEAD1, AFF4, KLHL24, BNC2, EPHA4, MAP7D2, RNF138, PDCD4, MYO5B, CACNA1E, ZNF292, MED1, TXNDC5, RAB8B, FOXP1, ARHGAP21, BTG1, BAZ1B, SLC6A6, SLC35A1, MYO1B, TAOK1, TET1, NFE2L1, GNG5, AKAP12, PANK3, IPPK, ABCB10, ROBO2, TTC7B, FOXO1, SRSF2, PSD3, AJAP1, PCGF5, BACH2, LTN1, PSEN2, SMIM8, CTDSPL, TRIM2, PNPT1, RORC, RAD50, ARHGAP18, CFL2, PDCD6, DUSP10, ERP44, CTDSP1, DMXL1, LHFPL2, DEPDC5, AP3M1, COMMD7, SLAIN1, SMPD3, STK38L, PTDSS1, ABI2, TIAM1, INSIG1, MTA1, FLRT3, ANKRD13C, SPOPL, PHF3, GCLM, KIF2A, RAB11FIP4, PDE11A, LMO3, HLF, PRUNE2, MECP2, ECPAS, MAP3K4, TUB, HS3ST1, PGRMC2, VANGL1, PLAG1, TMSB4X, LRP6, L3MBTL3, ITGB8, MAML1, TSC1, EVI5, PTPDC1, CPEB2, RNF2, TMEM150A, KDM2B, ANKMY2, HAPSTR1, YPEL5, ARHGAP26, GOLGA7, PLAGL2, MAPK8IP1, MACROD2, TMPO, STC1, ATP2B4, SRSF11, PKP4, MRTFB, USP47, DDIT4, PTCH1, BMI1, DTNA, BCL11B, CEP170B, ANKRD50, MTMR6, NCK2, SESN1, RHOB, YOD1, DIP2A, EML4, GREM2, AGPAT5, TMSB4Y, KCNK2, NUDT4, ZFYVE26, RAPH1, C8B, SAFB, PLEKHA5, TMED7, PEX19, ZMYM2, REV1, ZHX3, SLC8A2, PTPN4, SOBP, SCYL3, KLHL28, FGF9, CILK1, REPS2, AGO2, ABCA1, ATRN, IRAG1, CELF6, ICA1, DGCR2, EZR, TCF4, RREB1, UNC13B, CX3CL1, CLCN3, LRRC1, ZNF592, RALA, MEF2C, NCS1, ATP13A3, PALM2AKAP2, NTRK2, FOXN2, SLITRK1, ZNF770, SEL1L, BNIP3L, SNX1, PDE4D, CPEB1, BAGE3, PKD2, NR3C1, PFN2, KCNK10, FAM217B, BZW1, TET3, SPRY3, ZEB2, ABHD13, MINAR1, GNG12, TOMM70, FRMD6, YAF2, GMFB, UNC5D, SMCO4, TRHDE, AAK1, CALN1, GPAM, BRMS1L, PRKCA, CNOT6L, SLC30A8, GATAD2B, PPP2R2A, SIRPA

Column: 1471-2164-15-47-S6.xls-miR-205-Target_gene
Genes (286): NCOA1, GAB2, TET2, ABI2, CANX, TAPT1, SERTAD2, XRN1, MARCKS, PSD3, PTPRJ, SLC4A4, CDC14B, ANKS1A, TEAD1, MAGI2, MED1, PLEK, DOK4, TP53INP1, CDK19, ABHD17B, SYT9, IKZF4, AFF1, DDX52, MAGI3, GXYLT1, SMAD1, CUX2, GTF3C2, JPH4, ATP7A, DUSP5, NR3C2, CDK14, AFF3, LANCL3, CPEB2, CHN1, MECP2, NSD3, LRATD2, TIMM17A, RARA, NFIB, B4GALT6, YES1, EVA1C, PTCHD1, PHC2, TC2N, JADE3, MFNG, SPOPL, EREG, FRK, SATB2, CBX1, IPO7, RBFOX3, FBXO22, GOLM2, RNF213, ACSL1, HIF1AN, LDLRAD3, TNRC6B, TMEM260, ESRRG, SELENOT, ENPP4, PTP4A2, VASN, SULF1, CLASP1, SCMH1, LCA5, SCD5, TNFAIP8, NKX2-3, SS18, MAGI1, INSYN2A, ZBTB38, CDC42BPB, LRP1, LIN9, RAN, TBX3, HNRNPH3, ERBB3, BRCA1, ZNF518B, SLC35A1, TASL, TGFA, MIDEAS, XPO4, AP1G1, COX11, JADE1, LRP4, UBFD1, RAP2B, NSF, SH3BGRL3, ZNF609, CALCRL, ZCCHC14, WDTC1, BCL9L, VEGFA, BTBD3, DHCR24, LYSMD3, PPP3R1, SMAD4, PCNX1, LAMC1, LRP6, KY, ADAMTS9, SORBS1, SLC71A2, TXNRD1, EPS15, TRPS1, DLG2, RAB11FIP1, GLRB, CTPS2, EPB41, RBM47, MGRN1, SNX27, LYPD6, OCIAD1, AXIN2, CALU, STS, CCNJ, MID1IP1, C10orf53, MIER3, UBE2G1, NEK6, LRRK2, LHFPL2, GMFB, GALNT7, CSPP1, MMD, LPAR1, AMOT, TMEM236, ZNF148, CADM1, PARD6B, GATA3, GLIS3, FAM120C, PCDH20, TBX18, ACSL4, PPP1R15B, PTEN, RNF4, AFF4, B4GALT5, RPS6KA3, MGAT4A, SUSD1, ZNF536, EVA1A, HYCC1, MGA, TNR, SLC5A3, TRAK2, STK3, ABCD1, PAX9, TSHZ3, GRAMD2A, XPR1, VIP, E2F1, PTK7, ITGA5, LCOR, B3GNT5, PJA2, AAK1, TNPO1, ENC1, NALF1, ERBB4, SLC35B3, PPM1H, MED13L, GRAMD1C, SIRAL1, HSD17B11, ETNK1, KPNA1, ELF1, TMEM26, CSF1, IFI44L, PRDM16, PTPRM, DDX6, TRA2A, NFAT5, WWC1, CALM1, TRAM2, TMEM263, TM9SF3, INSR, TET1, CENPF, HNRNPK, CCR8, FAM120A, STRBP, CLDN11, EZR, ERRFI1, APOLD1, LIMS2, IRF1, TOB2, WWC3, BMPER, HS3ST1, NEU1, CLTC, TENT4B, UBE2N, SGPL1, SYPL2, TLK1, ANK2, HERC3, PI16, PHYHIPL, AEBP2, MTF1, UBE2NL, IVNS1ABP, MICU3, INPPL1, ZHX3, CCDC93, NALF2, GSE1, MORF4L2, SHROOM3, WWC2, SBF2, LRRTM4, TP53BP2, NAA25, KLF12, IL1R1, RBPMS2, LPCAT1, KLF3, NKD1, SLC19A2, COXFA4, PHC3, NOTCH2, SLC7A6, CNP, BEST1, PAQR5, CPSF6, PRKCE, TIAL1, INHBA, SRSF10, RUNX2, FOXF1

Column: 1471-2164-15-47-S6.xls-miR-542-3p-Target_gene
Genes (153): PRKAB1, DCX, AP3D1, TMEM237, BCL11B, ONECUT2, LRRC59, VEGFD, FLRT3, SLC12A2, CNNM4, ANGPT2, SAXO6, CLOCK, TET3, JADE2, USP25, YOD1, BLCAP, DCTN5, CILP, TCEANC2, SPRED1, PPP1CB, SPSB4, CDX2, SLC6A6, ZBTB43, RAB1A, HNRNPU, SLC22A3, PIGR, SPTBN1, ACVR1C, KMT2E, ASXL2, EEF1A1, MAP3K11, ATP2A1, FBXO9, ITPR2, SLC2A3, FYCO1, RPS6KA4, CBL, SRI, PCED1A, ZNF618, MYT1L, CAPRIN1, GPRIN1, CNNM1, IRX2, CDIP1, YPEL5, SH2D4B, STRN3, PELI2, TLN2, CCL22, RBMS3, CREB5, U2SURP, C1orf21, GXYLT1, PUM2, NEBL, MEIS1, ANKRD52, SPRY3, KLHL14, KCMF1, B3GNT5, GPR68, DBT, NAA15, UNC5D, VAPB, DNAJA2, XKR6, BNC2, TPM1, GRSF1, DPP10, SCARB2, KLF12, ILK, FHOD3, LPP, PFKM, MYLIP, TMEM65, ZFHX4, UBE2G1, MTPN, RIC3, GLIS3, ATP6V1C1, CDON, SEC61A1, IRAG1, GPD1, PPP1R15B, TRIB2, FBN1, CEP57L1, OTUB2, MYH9, MAPK1IP1L, CBX1, PLPPR4, BACH2, PARP12, EPB41L1, KCTD9, PTGR3, ALCAM, ZFP14, SRSF1, KCNA1, SLC39A10, OPN4, SORCS3, RBM15B, KCNE4, YLPM1, DCBLD2, CC2D1B, R3HDM2, PPP1R12B, ELAVL2, ZNF148, SOX17, ENAH, RCHY1, NRL, CDK17, BMP7, ZC3H12B, SIDT1, ITGB8, PTEN, SRGAP2, CTCF, GALNT2, HS2ST1, PDE4D, CUX2, SUN2, SAMD12, POLDIP2, COPS2, HIF1AN

Column: 1471-2164-15-47-S6.xls-miR-374a-Target_gene
Genes (373): FAM222B, PDE4B, ZER1, CRIM1, RFX4, PRPF40A, MINAR1, RANBP9, XIAP, PCDHAC1, SLC2A2, DPY19L4, BMP2, DUSP8, MCFD2, TEAD3, STMN2, VAMP2, CCDC89, FRS2, KANSL1L, NUAK1, TRUB1, WWC2, RAB22A, ZNF236, RTN4RL1, ABAT, ARID2, ADRB1, RAI1, CALU, HLF, SHANK2, CCL2, NCK1, ZNF423, SYP, MME, RNF38, HERC2, HUNK, NTF3, ZNF516, PRR16, EPAS1, UBE2E3, PARD6B, C11orf58, CCL22, HEG1, ST8SIA2, EPHA4, CELF2, MEF2D, RCOR1, MYO10, CALD1, PRRC2A, RSF1, NMT1, MZT1, CYTH3, FNIP1, INHBB, PRKCA, EXOC5, PCDHA11, MGAT4A, LARP4B, PCDHA1, RAB5B, PHF21A, PDCD10, CHD9, SRPK2, SRSF7, NTN1, GOPC, FGFR2, ETV6, NEUROD1, BHLHE40, HAPLN1, PTBP1, HOXA11, TRAPPC8, ZC3H7B, CNOT8, YOD1, PCDH10, EN2, PCDHA5, DGAT2, KIAA0408, CYP26B1, SLC12A5, RBM27, LPAR1, UBE2H, PCDH19, SRCIN1, SEMA3D, GRAMD4, UBXN4, GAS7, PLPP3, ANTXR2, CRTC2, PMEPA1, PCDHA8, BEND4, MAP2K4, ADNP, IQCK, TENM1, SOX4, CNOT2, MYLK4, EDEM3, CLEC12B, PCDHA3, PAX6, OSBP, SLC6A17, KAT6A, GOLGA3, LARP1, RTKN2, CREB5, FOSB, IFIT5, XK, HCFC1, IKZF2, SP1, PDE4D, NRN1, TNKS2, CYP26A1, NPTX2, CSNK1G1, ACVR2B, ATXN1, FOXD3, OCIAD1, EN1, KDSR, CD47, FOXP1, UGCG, HECTD1, ADAMTS6, STX17, ABR, ZCCHC14, SPRY2, ENSA, NRK, PAPPA, LIN54, PMPCB, GATA3, BOLA3, AXIN2, PAQR3, SERTAD2, BRINP3, TMEM108, COL4A1, MEGF10, TFAP4, PCDHA7, MEIS1, ADAMTS5, NOTCH2, ASPN, PCDHA10, MMRN1, FBXO42, MKX, MBNL1, PCDHA13, HSPA4, STYX, LVRN, ATXN7L1, CREB3L2, SNX4, ASCL1, HECTD4, NECAB1, EIF2AK4, FRMD4A, SCN2A, PKNOX1, ETNK1, NUMBL, MAML1, PELI1, PCDHA6, SLC10A7, WRN, ARID5B, NCOA1, ZNF81, ZDHHC5, EPS15, ARHGAP5, RPE65, CNTN4, TAFA2, MYLK, GRAMD1A, ZEB2, SOCS4, LMX1A, MAP2, RELCH, KDM7A, GPT2, AGFG2, DMD, RC3H2, DSG3, MBNL2, TET3, GNPNAT1, SCN2B, SYT14, TOP1, ARL15, DLG3, CEP350, AP1S3, AFF3, ANLN, MMP14, GTPBP10, CADM2, CBX4, MID1, RNF44, NKX2-2, NR4A2, NUMB, PROK2, OCRL, SEMA5A, HR, PTPN12, EDAR, TAF4B, HOXA10, BMPER, CYBRD1, BANK1, ADORA2B, PDE4A, GNB2, DYNLT3, TLE4, LCA5, SLC9A2, PABPC3, SETD2, LYST, RC3H1, TGFA, MEX3B, MSX1, CLIP4, PTPN11, SHOX, ZC3H6, BCL11B, ZNF217, CLCN5, ZBTB34, ZCCHC24, EIF4G2, STK4, PPP2R2C, TFDP1, PHACTR2, NOG, BTBD7, MFAP3L, FZD5, PCDHA12, PRRC2C, PNRC1, SMAD6, WNT5B, APC, RIPOR2, HSBP1, MED12L, AKAP6, ESRRG, HDAC9, MLX, TNRC6B, TSPOAP1, PCNX1, ATP8B2, WNT16, ANTXR1, PRKCE, SP3, PRRG1, ATAD2, PRIMA1, GLIS3, PCDHA2, CEBPB, WNT5A, DYRK1A, CHD7, PCDHAC2, ZBTB38, HIVEP2, EIF2S2, ARL2BP, TCF4, ADAM10, RER1, CEMIP, RGS14, AHDC1, ATMIN, PLXNA2, FAF2, DDI1, ARCN1, SHANK3, PCGF3, NEO1, FABP2, PCDHA4, CSMD2, SPTLC1, EPHA8, NRDE2, DZIP1L, GABPA, ACTN1, AFF1, NIPBL, GTPBP1, WDR20, RNF214, STK38L, CRAMP1, MAPK6, SCN5A, ACTR10, ADCY1, ABCE1, NEUROG2, PSMF1, PITX2, ACTN4, PDPK1, CSMD1, FGF5, MEX3A, MYT1L, RAB10, EPB41L1, SPOPL, PABPC1, MRTFA

Column: 1471-2164-15-47-S6.xls-ssc-miR-F3-C14-Target_gene
Genes (288): SEMA6D, YOD1, XPO4, BTG2, VEGFA, TRIM37, NFE2L1, ABTB2, ZHX3, BACH2, CHD5, PARD6B, FASN, SLC9A6, PTCH1, KPNA3, RNF111, UBE2V1, TGFBR3, GTPBP1, MLLT6, IRF2BP1, CDC14B, KY, ESRP1, MYLK, ZBTB44, YWHAQ, TLL1, ATG14, SCAF11, TLK1, PIP4P2, PEDS1-UBE2V1, MAP3K7, SH3GL2, CLCN5, MIB1, FOXK1, FRY, ESRRG, ACVR2B, SOBP, OTUD4, SRP72, BMP8A, CDV3, CDC42SE2, EPB41L4B, ZBTB39, MIGA1, NCS1, AQP11, FCHSD2, SLC20A2, RSBN1, SYNJ1, ZNRF2, SNX16, BTF3, BCR, SYT10, CLCN4, LMTK1, MAP7, ARPP19, USP53, TNRC6B, SSR1, PURB, NAA15, PPP6C, SLC24A3, NAV1, PRDM4, DDX3Y, TUBB, NOTCH2, SLC13A3, ZC3H12B, TET3, PTPRD, NUP50, SLC1A2, UBXN10, CCNE1, CD2AP, PPM1D, ACTR2, PLEKHH1, HOXA10, KCTD8, EYA1, RNF138, CHD7, LARGE2, TFEC, HOXC8, PHLPP2, ZCCHC2, USP31, RCOR3, RICTOR, HECTD1, HTR2A, SYNDIG1, SMURF1, SLC12A2, GRAMD2B, TAB3, EPHA1, GALNT13, DLL4, GLUD1, MED1, SETD3, ALOX12, ARHGAP35, CBX2, ATXN2, CYP26B1, DLGAP2, KLHDC8B, AHCYL2, RNF41, MEOX2, STOX2, GABARAPL1, RBBP6, USP25, FAM81A, FHIP2A, ANO3, VSIR, SLC35G1, HIGD1A, RIMS3, PNRC2, PHF19, STX17, RFLNB, PIM1, ARRDC4, NAPEPLD, PDLIM5, PHIP, CEP85L, SOS1, SCN8A, CAMSAP1, PHKA1, IDH3A, ZNF831, CCND1, ADGRL2, TEAD1, FBXW7, STXBP3, SPEN, RAD23B, CPEB3, TMEM100, PPT2, TACC1, NECTIN2, ZNF367, LRP1B, AGO1, CNOT6L, TSPAN9, ZBTB41, CNN1, WBP11, SMAD5, FBXO10, CHEK1, NCOR2, EIF4B, TMEM245, HNRNPA2B1, IRF4, CTDSPL, TARBP2, CHRNE, FRYL, WSB1, CEP350, KBTBD2, RTF1, DCAF8, TRAM1, ASH1L, TOMM20, ADRB2, WDR82, PPP1R11, SVEP1, EIF5A2, ADAMTS5, SERBP1, ADAMTS18, CDS2, TAF15, BDNF, NUP210, SOWAHC, CBFA2T3, LRIG1, G0S2, ABI2, MGAT4A, TMEM170B, ATP6V1B2, MMD, ZCCHC3, EVI5, FIGNL2, ETNK1, KIF21A, SMAD3, NBR1, PLAG1, CSMD1, SEMA3D, BAG5, TENM2, C2orf42, CDC37L1, PRKAB2, HPCAL4, PHF21A, USP15, ZSWIM3, HEPHL1, RUBCNL, SCOC, KCNQ5, PAK5, ACSL4, KIF3B, CAB39, PELI2, ATP13A3, FAT3, TBC1D9, UNG, ZNF654, DDX3X, CPEB2, NR2C2, COPS2, JARID2, CDC27, GPN1, MFN2, POLR3F, CMPK1, IGF1, OMG, HMGA2, GALNT1, FGFR1, SYS1, G2E3, SNRK, MAFK, SUCO, MOB4, AMOT, ZMYM2, MAPK1IP1L, B4GALT1, CD164, PRPF38A, PHC3, CCNT2, HELZ, SENP5, DPY19L4, DICER1, ARHGAP5, GSE1, SPRED1, FRS2, WAPL, FLT3, MYO5A, RBM24

Column: 1471-2164-15-47-S6.xls-miR-342-3p-Target_gene
Genes (162): SSR1, ACVR2B, ST7L, EPN2, RPRD1A, CDC42, MRFAP1, EP300, BTBD7, NR2C2, GOLM1, LRRC15, ADGRG2, GXYLT1, COL1A2, FHDC1, KCNJ11, CA12, UBASH3B, CPEB4, MEX3A, ANKRD17, BHLHE41, SP8, MMAB, RREB1, ANK2, MLLT6, TANC2, MSI2, OLFML2A, PPFIA4, MMS19, AGPAT4, CASP2, GDA, BCL2L1, KMT2A, TIAM1, DCX, ZBTB5, GOSR2, LMX1A, HIP1, NCOA7, PDE4D, FAM222A, PTPRN2, SRSF3, KCMF1, BSN, FLNC, NRF1, ATXN7, NAPRT, CELF6, ZFHX4, ZEB1, CD83, LAMC2, GRIN2D, ETAA1, MSI1, MAGIX, TMTC2, ZNF652, ANKRD52, YPEL1, FUT8, SLC5A3, NOMO3, DGCR2, FAM222B, FBXO33, ARID1B, IPO5, ELAVL2, ZZZ3, ZHX3, FRMD4A, LRRC4, PTGER4, SPOCK2, MTDH, LRRC57, RPS6KA1, OTUD4, PRRC2B, CDC42BPB, SDC1, SMC1A, BEND4, NKX2-2, ZBTB4, GOSR1, MAP3K20, STK40, MINK1, TCF15, SEMA6A, ITGB8, NBEA, POU3F1, OSER1, TTBK2, ATAT1, ANKRD49, PFN2, NEO1, GPHB5, ID4, UQCC1, PLEKHH2, RTL10, KDM6B, CYP26B1, CDK6, DDX3X, MATN1, GID8, DDX25, IKZF2, HOXB3, MYLK3, DACH1, PHF20, AGFG1, PGM2L1, EDC3, LRP8, BIRC6, CAVIN1, PSME3IP1, UBE2L3, CAMK2N1, PDGFRA, AAMP, RICTOR, CEBPG, WBP1L, CACNA1C, PCGF3, UPF1, SH2D4B, RMND5A, SOX6, EEA1, WASHC4, SYNPO2L, SHE, SV2A, ZNRF3, RAD23B, BTN2A1, BMPR2, LARP4, RAB6A, CUX2, EDA, AP2M1, ZIC4, ZNF322

Column: 1471-2164-15-47-S6.xls-miR-15a-Target_gene
Genes (227): SLC35B2, PRRC2B, E2F3, CCDC6, CLASP1, FNTA, LUZP1, WNK3, PIP4P1, SPRY4, UCP2, TBP, BCL7A, ZNF362, YAP1, XPR1, EPHA7, DCLK1, CSRNP1, SYDE1, GNAI3, VPS4A, SWAP70, GGA3, AGFG2, TVP23B, QKI, HMGA1, SPRY3, ADAMTS1, CASR, CNNM2, DLL1, LIPE, PCDH17, PNPLA6, MOB3B, ELMO2, PFKFB4, LPP, FOXO1, BCL2L2, UNC13A, RAB11FIP5, MYO1C, KCNC4, EDA, SLC4A4, GABRE, WIPI2, ZNRF3, ERG28, AP2A1, RASSF5, DHDDS, FAM219A, AGO4, CDK5R1, DNAJC16, PDAP1, KATNB1, MFAP5, FERMT2, SNX33, TFAP2D, COPS7A, RASL12, CAPN6, AKAP11, PLAGL1, KCNAB1, DCAF10, YWHAH, TUFT1, PRKAR2A, LITAF, CACNA1E, CXCL10, ESRP2, NUFIP2, PIK3R1, IP6K1, CAPZA2, NRN1, STXBP1, EXOC3L2, KATNAL1, DSEL, DOLPP1, FNIP2, ERLIN2, NAA25, PWWP2B, PTPRR, VPS37C, RAB4B, SLC4A7, CDCA7L, TRAK1, ISLR, KIF1B, PPP2R1B, ZNF622, BCL2, IGF2R, SGK1, MAP2K4, DCBLD2, GRM7, RFWD3, GOLT1B, ENAH, SRPRA, LMAN2L, VAT1, CIAPIN1, LURAP1, SOCS6, AFF4, RPS6KA3, RIPOR2, LYPLA2, GIT1, UBE4A, PAG1, ELL, EN2, DLST, RNF125, FUBP1, SNTB2, PRSS12, ARHGAP20, NISCH, KMT2C, PDK4, BHLHE41, CDC25B, DNAJA2, PLEKHA5, YTHDC1, IRAK2, PYM1, SEMA5B, WNT3A, CHD9, BCL9L, UBFD1, CNIH2, ADORA2A, NF1, RET, CFAP45, SUZ12, CREBRF, NKD1, RAPGEF2, IRF2BPL, ARL10, USP2, SOX5, PPIF, ABL2, CARM1, ADGRL1, ZBTB33, ACVR2A, E2F7, MYLK3, GABPA, RANBP3, PCM1, DCTN5, HOXA3, IL10RA, SMPD1, RAF1, BRK1, COPS7B, LRP2, KIF2A, CHAC1, PCGF5, ARHGEF9, SPTY2D1, CD163, CAPRIN1, SIDT2, PTGR3, NFIC, ATG13, MYT1L, NFS1, OTX1, MAK, NDP, SESN1, SMAD7, CARD10, TMEM87A, AP1S3, BORCS6, SH2D2A, BAZ2A, IL1RAPL1, DCUN1D4, ZNF436, PLPPR2, WNT4, PSME3, BACE1, UBAP1, HNRNPA1, HOXD1, C8orf58, ZDHHC22, CDK17, ZDHHC14, ATG9A, PIM3, PCDH9, OSCP1, FBXO27, RIC8A, AMOTL1, RASGEF1B, SRPK1

Column: 1471-2164-15-47-S6.xls-miR-30e-Target_gene
Genes (278): POLR3G, MEX3B, TMEM106B, BSN, PPTC7, ABL1, CD2AP, ELL2, EPB41L5, FLVCR2, SNAPIN, SOS1, ZSCAN29, NRXN3, KIF16B, KCTD3, PSD3, LMBR1L, DOLPP1, RPS6KA2, RTCB, ERRFI1, KLHL20, TBL1X, TRDN, NR4A2, GATM, USP22, SEMA6B, CDC7, BDNF, ELMO1, LEPR, ATAD2B, TTBK1, WWP1, FRS2, ESPN, ARK2C, WDR1, PHC3, STX17, KMT2A, REEP1, SSBP2, GARRE1, DHX40, AP4E1, KSR1, CDK12, TNKS, RIMBP2, NHLH2, ZNF770, GID4, RELL1, YTHDF3, NCK2, NFAT5, OTUD6B, CNTN4, E2F3, TAB3, ITGA4, KCTD7, PTPN21, RFX6, ST8SIA4, GLUD2, FAP, NRBF2, AGO3, RAB32, ZMYND8, SLC35B4, ZNF148, PDGFRB, SIRT1, GJA1, PON2, SH3RF1, ATP2B1, ELOVL5, DCTN4, UBE2R2, CHST2, LIN7C, SDAD1, ARL4C, CYP24A1, SLC5A11, PAXBP1, PLPPR4, NFIB, SBK1, BACH2, PARP16, NHSL3, WDR7, HMGB3, ATP8A1, MMD, LYST, RNF122, RBM12, UBN1, ADAMTS3, SYPL1, RAB4B, SCAMP1, RIOK3, UNKL, SPAST, PRPF40A, NKTR, DBF4, AUNIP, IRX4, ZNF200, NCOA3, SLC39A11, PHF13, DGKD, PDSS2, JAKMIP2, LHFPL2, DORIP1, PIGA, NAALADL2, FOXG1, TBPL1, CBFB, SNX1, ADGRL3, FAHD1, ZBTB34, AVEN, DCAF5, MIB1, EPB41, SAMTOR, RAB38, HLF, MTX3, PTP4A1, DACT1, JDP2, DPY19L1, SPHKAP, CAMTA1, NTNG1, ZNF507, LIN28B, SETD3, HDAC5, PPARGC1A, CHKA, SLC5A3, RGL1, SSX2IP, CNOT6, KCNMB2, PTPN13, PFN2, PAPOLB, BIRC6, GFPT2, LARP1, LCORL, SCN2A, BNIP3L, MIMS2, PLS1, ERICH3, MIER3, MAF, TRAM2, AP3M1, LGI1, RHEBL1, GNPDA1, ATRNL1, SLC1A2, VAT1, SCN3A, EYA2, IFNLR1, SETD5, RCBTB1, DSEL, HIC2, NCALD, WBP1L, PGGT1B, ZCCHC24, PPP3CB, HELZ, FAF2, B4GALT5, C9orf72, CALB2, TOGARAM1, PTBP3, BDP1, SLC30A4, PGM3, WDR26, ADRA1D, ITPK1, NEFL, GPT2, SLC6A6, B4GALT6, ADAM9, UNC5C, PALM2AKAP2, PHETA1, PITPNM2, UBE2J1, FAM110B, MBNL1, PRICKLE1, FOXP4, FAM81A, SPTLC2, CYYR1, ADAMTS6, GLCCI1, CAPZA1, TSPAN2, MTDH, FAM133A, PPP1R18, CCDC97, MFAP3L, BRWD1, SCN9A, PPARGC1B, IRS1, CAPN5, UBE2V2, IGF1R, PAPOLA, TUBGCP3, PBRM1, NADK, NT5E, PCGF5, KLF12, SLC4A7, UBE2I, PRDM1, SAP30BP, LDLR, PGM1, MBD6, RASSF4, GLUD1, TNPO1, KATNBL1, ACTR1A, PLXNA2, GTF2H1, FRMPD1, ALG9, LRRC17, MZT1, PDCD10, KPNA6, AR, GOT2, SMARCA5, SOX12, SLC35F4, TRPS1, LCP1, LSM14B, RALGPS1

Column: 1471-2164-15-47-S6.xls-miR-574-3p-Target_gene
Genes (6): CUL2, RXRA, KLF12, DAB2IP, FOSL2, COXFA4L2
